Paper: PMC3317737
Source: Rummagene, which extracts columns of genes from supplementary tables. Genes are given as human symbols even where the study used another organism, and not in the table's order.

Column: ijms-13-03703.nxml--Symbols_of_Genes
Caption: CRYAB, CSF-2, CYP2E1, CYP7A1, FMO1, FMO5, GSTM3, HMOX-1, HSPA6, IL-6, LTA, TNF, and UGT1A4 (**Table 1**)  Lists for genes showed induction of mRNA expression in PEG-TiO2 particles-exposed NCI-H292 cells after 6 h in PCR arrayCCNG1CRYABCSF2CYP2E1CYP7A1FMO1FMO5GSTM3HMOX1HSPA6IL6LTATNFUGT1A4
Genes (14): LTA, TNF, HMOX1, UGT1A4, FMO1, GSTM3, CYP2E1, CSF2, FMO5, IL6, HSPA6, CCNG1, CYP7A1, CRYAB
